Paper: PMC11828848
Source: Rummagene, which extracts columns of genes from supplementary tables. Genes are given as human symbols even where the study used another organism, and not in the table's order.

Column: 41598_2025_Article_89160.nxml-Table_2-Protein_name
Genes (18): NMT1, S100A10, GSTT1, ABCF3, ATP6V1H, OAT, RBBP9, GCK, CEP170, ACTN2, PLEKHG4B, HM13, LGMN, TAF2, CYBB, ACAA2, CHCHD2, DNAI4

Column: 41598_2025_89160_MOESM3_ESM.xlsx-S2_ADME_proteins-Unnamed_2
Genes (354): CYP4F11, ABCG1, SULT2B1, ALDH3A2, PGRMC1, CYP7B1, ALDH6A1, SLC16A7, ARSA, UGT2B15, DPYD, CYP2C19, ABCF1, CYB5R3, ABCC4, SLC10A2, FMO2, SLCO1C1, ALDH5A1, SULT1C2, NOS3, PPARD, ABCB6, ABCB9, DHRS13, ABCB8, SLC22A11, CBR3, PON1, ABCC6, SLC22A6, SLC22A15, CYP19A1, TAP2, ABCC3, SLC6A6, ALDH3B1, GPX5, ALDH3A1, METAP1, ATP7A, GPX2, ABCC5, CHST6, ALDH4A1, SLC28A3, EAF2, SLCO1A2, DPEP1, CYP3A5, UGT1A3, CYP26A1, SULT1A3, UGT1A5, CARM1, CYP2S1, ADH4, CYP24A1, TRPC3, HSD11B1, CHST4, GSTT2, PGRMC2, CYP4F12, GSTA5, CYP2D6, ADH6, MGST1, MGST3, SLC16A1, COMT, DDO, SLC2A5, NOS1, DHRS2, CHST2, ADH1A, ABCC11, CYP4F2, HSD17B11, SLC10A1, CYP3A7, UGT1A9, CDA, UGT1A1, FMO4, ABCG2, SLC13A1, FMO5, SLC22A3, ALDH9A1, CFTR, ABCB11, ABCF2, CES2, CYP2E1, CHST9, CHST10, PDE3B, TRPC1, SLCO5A1, TRPM7, GPS2, ABCA7, HNMT, CYP51A1, GPX3, ALDH1A3, SLC22A9, SULT2A1, UGT2B28, GSTK1, ALDH1A2, UGT8, ABCA6, SLC28A2, SULT1A2, TRPC7, ARNT, CYP7A1, SLCO1B3, RNF40, NNMT, IL6ST, SULT1B1, CHURC1, PLGLB1, CAT, EPS8L3, ABCB7, SLC19A1, UGT2B7, NAT2, PRMT1, UGT2B10, UGT1A8, UGT2B11, SQSTM1, FMO1, CYP46A1, AHR, SLC22A4, ABCG8, TRPM6, SLCO6A1, BSG, DHRS7, UGT2B4, GSTA2, PPARA, PPARG, GSTM1, GSTT2B, CAV1, CYP2A7, HAGH, ABCA4, IAPP, EPHX2, ABCA3, ABCD1, NUDT8, SLC16A3, CYP4F3, VKORC1, PON2, SLC15A1, AOC1, AOX1, NR1I3, ABCC2, GSTM5, SERPINA7, CYP2C9, CYP21A2, ATP7B, TYMS, SLC15A2, ABCA8, ADH1C, GSTZ1, DHRS12, ADH1B, ADHFE1, SLC67A1, ABCC1, SLC22A16, ABCC9, PON3, ABCD4, CYP2A6, SLCO3A1, ABCG5, SLC28A1, SULF1, CYP3A4, CHST13, GPX1, CYP1A2, CYP11B1, SLC7A8, CBR1, GSTO1, EP300, CYP2F1, ABCB5, CABIN1, CYP39A1, SLC22A12, NAT1, CYP26C1, ABCB10, CYP2J2, CHST8, MIF, SULT1E1, CYP4Z1, TPMT, ABCD3, GPX7, CRP, HNF4A, ABCD2, GSTCD, SLC29A1, SLC5A12, ALDH2, CYP2C8, UGT2B17, SULT4A1, SLC7A5, WHR1, SLC22A2, DHRS3, CYP20A1, SLC47A1, CHST3, CHST12, ALDH1B1, SLC7A7, KCNJ11, UGT1A6, SLC29A2, ALDH7A1, SOD3, SLC22A5, SLC22A7, ABCB4, DHRS7B, SLC13A3, MGST2, MGMT, SLC22A14, CYP11B2, TRPM1, SLC2A4, TRPC4, ALDH1A1, PIAS2, SLCO4C1, CYP2B6, PLG, CYP2R1, ABCG4, ABCC10, SLC27A1, DHRSX, GPX6, SOD2, MPO, SLCO2B1, CYP3A43, CHST1, DHRS7C, CYP2A13, UGT2A1, CYP2C18, FMO3, TRPV4, CYP17A1, UGT1A10, ABCC12, PDE3A, DHRS4L2, SLCO2A1, DHRS1, POR, ALDH3B2, SLC47A2, NOS2, CYP4B1, CES1, GSTA1, XDH, GPX4, GSTA3, GSR, CYP1A1, SULT1A1, SLC13A2, UGT1A7, TRPC5, ADH7, CYP11A1, SLC22A13, SLC22A8, HSD17B14, SLCO1B1, CYP27B1, CYP4F8, SLC22A1, SLC5A6, CYP8B1, SULT1A4, SLC22A10, GSTM3, TRPC6, DHRS4, GSTM4, ABCA5, GSTP1, SLC22A17, ABCB1, CHST11, GSS, SLC29A4, ABCC8, ALDH8A1, PNMT, CYP27A1, CHST7, TAP1, SLCO4A1, DHRS9, UGT1A4, GSTT1, CYP1B1, GSTA4, ABCE1, MAT1A, RXRA, CYP4A11, NR1I2, GSTM2, SLC22A25, ABCF3, ABCA2, SOD1, UROC1, CHST5, ADH5, ABCA1, GSTO2, EPHX1

Column: 41598_2025_89160_MOESM3_ESM.xlsx-S2_ADME_proteins-Unnamed_3
Genes (153): ALDH6A1, DPYD, EPHX2, ABCF1, CYP39A1, CYP20A1, UGT1A3, MGMT, GSTM1, CYP27A1, POR, COMT, CES2, CAT, ALDH8A1, CYP7B1, ADHFE1, GSTA5, HAGH, PGRMC2, GPX2, UGT2B15, DHRS7, ADH1C, CYP1B1, MGST3, CYP3A4, ADH1A, ALDH2, GSTA2, ABCD1, ALDH1B1, SLC67A1, SLC22A14, CYP4A11, GSTP1, GSTM3, PLG, CBR3, CYP3A5, ABCC3, UGT1A4, CYP2C8, UGT1A1, CRP, NNMT, GSR, ALDH3A2, CYP2A6, SULT1A4, MGST2, ALDH9A1, ABCD2, AOX1, GSTK1, XDH, PON2, UROC1, CYP2C19, FMO4, ABCB7, GSTT1, ABCC5, BSG, TRPM6, SLCO2B1, MGST1, SULT2A1, SLC22A9, ABCA2, CYP51A1, HSD11B1, PON3, SOD2, ABCB10, CYP1A1, SULT1E1, ABCA6, HNMT, CYP1A2, UGT2B17, SLCO1B3, ABCB4, ADH1B, SLC22A7, SULT1B1, FMO3, GPX4, CYP4F12, ABCB5, CYP8B1, UGT2B7, ADH5, ABCC2, ABCB11, ABCF3, SOD3, CYP2D6, MPO, ABCB8, CAV1, DHRS4, ALDH1A1, CDA, ADH4, ABCA8, GSTM4, SULT1A2, DHRS1, CYP2B6, ABCD3, UGT1A8, GSTO1, SLCO1B1, UGT1A6, ABCA7, CES1, PON1, ABCC4, GSTZ1, ARSA, DHRSX, SOD1, ABCE1, ALDH7A1, ALDH5A1, MIF, CYP4F2, FMO5, SULT1A3, CBR1, ABCC6, ALDH4A1, UGT2B10, ADH6, CYP4F3, CYP4F11, HSD17B11, CYB5R3, CYP2E1, UGT2B4, EPHX1, GPX3, ABCB1, CYP2C9, PGRMC1, UGT1A9, SLC22A1, GPX1, SULT1A1, CYP2J2, MAT1A, GSS

Column: 41598_2025_89160_MOESM3_ESM.xlsx-S2_ADME_proteins-Unnamed_7
Genes (18): SLCO1B3, SOD2, DHRSX, GSTM3, UROC1, ADH4, GSTM1, MGST3, NNMT, AOX1, ADH6, ABCA2, GSTA2, SLC67A1, ALDH1B1, GSTT1, GPX2, SOD3
